Source: Rummagene, which extracts columns of genes from supplementary tables. Genes are given as human symbols even where the study used another organism, and not in the table's order.

Genes (27): RIT1, RB1, BRAF, TP53, MAP2K1, KRAS, FGFR1, ALK, FGFR3, RET, PIK3CA, MET, NOTCH1, CTNNB1, NRAS, FGFR2, EGFR, AKT1, ROS1, STK11, IDH2, IDH1, ABL1, KIT, ERBB2, JAK2, CDKN2A
Column: mmc5.xlsx-4A-Supplementary_Table_4A_Genes_covered_by_conventional_lung_cancer_panel; mmc5.xlsx-4B-Unnamed_3

Genes (6): BRAF, KRAS, CDKN2A, NOTCH1, PIK3CA, TP53
Column: mmc7.xlsx-6C-Unnamed_1

Paper: PMC12681896
